Paper: PMC9412739
Gene lists read by software from the paper's tables and supplementary files (Rummagene). Names were converted to human gene symbols, whatever the organism studied; row order is not kept.

Column: Table_1.DOCX-1-name
Caption: of <10 ppm. 96 and 78 compounds were identified from GH and GSW, respectively **(Supplementary Table 1**)  Click here for additional data file
Genes (41): ABL1 ACADM AGXT ALB AR BTK CA2 CTNNA1 CTSK ELANE ESR1 F10 F11 F2 FGFR2 GALK1 GBA1 GCK GM2A GP1BA HEXB HPRT1 HRAS IGF1 JAK2 KIT MAP2K1 MET MMP1 NR3C1 PAH PIK3R1 PMS2 PNP PPARG PTPN11 STS TGFB2 TGFBR1 THRB TTR
